Gene lists read by software from the paper's tables and supplementary files (Rummagene). Names were converted to human gene symbols, whatever the organism studied; row order is not kept.

Genes (12): TRAP, NFE2L2, GSS, IL6, MMP9, MT-CYB, GSR, BGLAP, GAPDH, MT-CO2, CTSK, MT-ND1
Column: CPR-55-e13194-s004.docx-0-Genes
Caption: with a VII A7 real‐time PCR system (Applied Biosystems). Primers are listed in Table **S1**  Table S1  Click here for additional data file

Paper: PMC8891549
